Paper: PMC9307901 (part 3 of 3)
Source: Rummagene, which extracts columns of genes from supplementary tables. Genes are given as human symbols even where the study used another organism, and not in the table's order.

Column: mmc2.xlsx-S5-LINC02070
Caption: Document S2. Data S1–S16
Genes (7): CASQ1, CBLN1, DUSP5, MARK3, MCU, MRLN, ZCWPW1

Column: mmc2.xlsx-S5-LINC02432
Caption: Document S2. Data S1–S16
Genes (381): ABCC2, ABCE1, ACAP2, ACY3, ADAM28, ADAM8, ADAMTSL3, ADGRF1, ADGRG2, ADGRG6, ADH1C, ADNP, AKAP9, AKR7A3, ALDH3B1, ALG13, ANKRD1, ANKRD10, ANKRD2, ANKRD36, ANKRD44, ANXA4, APPL1, AQR, ARAP2, AREG, ARFGEF1, ARHGAP15, ARHGEF26, ARL14, ASPHD1, ATF2, ATG2B, ATM, ATP13A3, ATR, BACH1, BAIAP2L2, BAIAP3, BAZ2B, BCO1, BIRC3, BRAF, BRWD1, BTBD16, C2CD5, C6orf62, CA2, CALB1, CALB2, CASP3, CAST, CATSPER1, CCDC14, CCDC85A, CCL28, CCNL1, CD164, CD3E, CD47, CDH12, CDHR2, CEACAM1, CEMIP2, CEP295, CERT1, CFAP144, CHST9, CITED4, CLDN1, CLEC9A, CLINT1, CLK1, CMTM6, CMTR2, CNGA1, CNOT6L, CNTNAP3, CNTNAP3B, CNTRL, COXFA4L3, CPD, CRYM, CSGALNACT2, CYLD, CYP4F11, DCP2, DDX17, DDX60L, DEK, DHX15, DMBT1, DMTF1, DMXL1, DNAH1, DOCK11, DOK7, EFHC2, EFR3A, EIF3E, EIF4E3, EIF5, EML4, ERCC6L2, ERLN, FBXL3, FNDC3A, FRYL, FSTL5, GABPA, GAL3ST1, GALNT9, GCC2, GDA, GFM1, GJA3, GLCCI1, GLTPD2, GNAI3, GNPTAB, GOLGA4, GOLGB1, GOLM2, GOLT1A, GPR37, GPRC5A, GPRC5C, GRAMD1B, GTF2B, GUCA2B, HAS3, HECTD1, HKDC1, HNF1A, HNF4G, HNRNPA2B1, HOXB2, HOXB3, HOXB4, HOXB6, IARS2, IBTK, IGFBP1, IL20RB, INSYN2B, INTS2, INTS6L, IRAK3, IREB2, ITGA10, ITGB4, KDM7A, KIAA0232, KIDINS220, KLHL4, KLK11, KLRD1, KPNA4, KRT18, LAMC2, LDHD, LDLRAD1, LEMD1, LGALS2, LGSN, LIPH, LONP2, LONRF2, LTN1, M6PR, MALL, MALT1, MAP3K4, MAPK14, MGAM2, MGAT4A, MMP24, MMRN2, MROH6, MS4A14, MSL3, MSLN, MTF2, MUC1, MYRF, N4BP2L2, NAA15, NABP1, NALCN, NBEAL1, NCEH1, NEURL3, NGEF, NIPAL1, NIPBL, NMB, NMUR2, NOL8, NOP58, NPAT, NR0B2, NR5A2, NTN1, NTSR1, OGA, ONECUT3, OSBPL8, OTULINL, P2RY10, PARD6B, PARP8, PCDH19, PCDH7, PCDHAC2, PCM1, PCNX4, PDCD4, PDK4, PDS5A, PGGT1B, PHF3, PHIP, PICALM, PIK3R1, PIKFYVE, PLA2R1, PLAC8, PLBD1, PLXNC1, PNISR, PNN, PON3, PPIP5K2, PPP1R12A, PPP1R14D, PPP1R1C, PPP4R3B, PROCR, PRODH, PRP4K, PRPF40A, PRRC2C, PRRT1B, PSIP1, PSMD1, PTAR1, PTPRH, PTPRR, PYHIN1, RAB26, RAB30, RAB8B, RAD21, RAMP1, RARRES1, RASA2, RASGEF1A, RASSF6, RB1CC1, RBM39, RBM8A, RBMX, RDH5, RESF1, REST, RIF1, RNF141, ROCK1, RPE65, RPS6KA3, RSPH1, RSRC2, RXFP4, SAMD9, SCARA5, SCNN1A, SEMA6B, SERINC3, SESN1, SETD5, SETX, SFT2D2, SGK2, SGPP2, SHH, SKP2, SLC15A1, SLC15A2, SLC16A4, SLC16A5, SLC1A3, SLC20A1, SLC22A3, SLC35F3, SLC39A10, SLC5A3, SLCO1B3, SMC3, SMCHD1, SMG1, SMIM22, SMIM5, SMPX, SNCG, SNRK, SORL1, SPINK5, SPRY1, SRGAP3, SRSF5, ST3GAL5, ST8SIA4, STAG1, STK17B, STK4, STMN3, STX17, SULT1A1, SULT1B1, SYT8, TAF1D, TANK, TASOR, TASOR2, TBC1D23, TCN1, TGFA, TGOLN2, THSD1, TJP3, TLR4, TM4SF18, TM4SF4, TMC5, TMED6, TMED8, TMEM106B, TMEM151A, TMEM37, TMEM71, TMT1B, TNFSF15, TNKS2, TNNI2, TPR, TRA2B, TRAPPC2, TRIP12, TSPAN1, TUT4, TXK, UBE2D3, UBE2K, UFL1, ULBP1, UNC93B1, UPK3B, USH1C, USP15, USP16, USP24, USP25, USP3, VCPIP1, VNN1, VPS13C, VPS45, VWA1, WIPF3, WNT10A, WNT4, XRN1, ZBTB1, ZBTB11, ZC3H15, ZC3HAV1, ZFAND5, ZMAT1, ZNF148, ZNF638, ZSWIM5

Column: mmc2.xlsx-S5-RUSC1-AS1
Caption: Document S2. Data S1–S16
Genes (1319): AADACL3, AARSD1, ABCG2, ABHD17A, ACACB, ACADM, ACKR2, ACSF3, ACTB, ACTL8, ACTR1A, ADAM15, ADARB1, ADAT2, ADGRL2, ADO, AFDN, AGAP5, AGAP6, AGAP9, AGBL3, AGER, AGL, AGO2, AGO3, AGPAT4, AHNAK, AIMP1, AK4, AKAP13, ALDH16A1, ALDH4A1, ALG1, ALG14, ALPP, AMOTL2, AMY2B, ANKHD1, ANKHD1-EIF4EBP3, ANKRA2, ANKRD10, ANKRD12, ANKRD13D, ANKRD2, ANKRD33B, ANKRD6, ANKS3, ANO9, ANXA2, ANXA6, ANXA8, ANXA8L1, AOC2, AP1G2, AP2M1, APEH, APOE, AQP1, ARFGAP1, ARFRP1, ARGLU1, ARHGAP28, ARHGAP8, ARHGDIB, ARHGEF25, ARID3A, ARL6IP4, ARLN, ARMC1, ARMCX2, ARPC1A, ARRDC1, ASPSCR1, ASS1, ATF7IP, ATG14, ATM, ATOSA, ATP2A2, ATP5MC1, ATP5MC3, ATP5MG, ATP5MK, ATP5PB, ATP5PD, ATP5PO, AUP1, AURKC, B3GNT7, B4GALNT3, BABAM1, BACC1, BACH2, BASP1, BATF, BAX, BAZ1B, BCAS3, BCAT1, BCDIN3D, BCL2L15, BCL2L2, BCL3, BCL7C, BCO2, BEND4, BEX3, BIN1, BMI1, BOD1, BOD1L1, BOLA3, BORCS5, BPNT2, BRCA2, BRD9, BSDC1, BTF3L4, BTG2, BTN3A3, C1QTNF6, C1orf21, C21orf58, C2CD5, C2orf68, C3orf62, C4BPB, C5orf24, C5orf63, C6orf163, CACNB4, CALML4, CAPG, CAPN1, CAPNS1, CARS2, CATSPER2, CAV2, CBLB, CCDC14, CCDC148, CCDC174, CCDC180, CCDC34, CCDC40, CCDC57, CCDC66, CCDC78, CCDC82, CCDC88B, CCER2, CCKBR, CCNC, CCND1, CCND2, CCNH, CCNL1, CCNL2, CCNYL1, CCT3, CCT7, CD151, CD24, CD274, CD276, CD53, CD63, CD81, CDCA7, CDCA8, CDCP1, CDK11A, CDK16, CDK4, CDK5RAP3, CDK6, CDKL5, CDO1, CDX1, CEBPA, CENATAC, CENPK, CENPX, CEP135, CEP43, CEP72, CEP83, CEPT1, CFAP410, CFAP44, CFAP58, CFL1, CHCHD7, CHD8, CHML, CHMP4A, CHST14, CIAO2A, CKS1B, CLDN10, CLDN15, CLDN4, CLDN7, CLEC2D, CLHC1, CLIC1, CLK1, CLK3, CLK4, CLPSL1, CLSTN2, CMKLR1, CNOT4, CNPY2, CNST, CNTF, COA5, COBL, COL21A1, COL27A1, COMTD1, CORO6, COX4I1, COX5A, CPAP, CPEB4, CPED1, CPNE3, CR1L, CRABP2, CRAMP1, CREB5, CREBZF, CRIP1, CRTAP, CRTC1, CRYBG3, CRYGS, CRYZL1, CSAD, CSGALNACT2, CST3, CTSH, CTTNBP2, CWC25, CYB561D1, CYBC1, CYC1, CYP11A1, CYP2E1, CYP2R1, DAB2, DAG1, DBNDD1, DCAF4L1, DCAF7, DCAF8, DCP1A, DDHD1, DDR2, DDX11, DDX17, DDX43, DDX55, DEF8, DEMA1, DENND1B, DEPDC1, DEPP1, DFFA, DGCR6, DGCR8, DHPS, DIDO1, DLST, DLX3, DLX4, DMAP1, DMTF1, DNA2, DNAAF4, DNAJC25, DNM1, DNMT3A, DNMT3L, DNPH1, DOCK3, DOP1A, DPH7, DPPA5, DRC4, DSC2, DSG2, DSP, DTX4, DUS1L, DUS4L, DYNC2I1, E4F1, EDF1, EEF1A1, EEF1B2, EEF1D, EFNA1, EGLN2, EHD4, EID2B, EIF2S3, EIF4A1, EIF4EBP1, EIF4EBP2, ELAVL2, ELF3, ELF4, ELK3, ELK4, EMP2, EMX1, ENDOV, ENO1, ENO3, ENOSF1, ENPEP, ENTPD6, EPB41L2, EPS8L2, ERCC6, ERP27, ERP29, ERVK3-1, ERVMER34-1, ERVV-2, ESRP2, EVL, EXOSC9, EZH1, F3, FAAH, FAAP20, FABP5, FABP7, FADS2, FADS3, FAM110B, FAM161A, FAM161B, FAM162A, FAM193B, FAM227A, FAM229A, FAM24B, FAM3A, FAM3C, FAM50A, FAM76B, FASN, FASTKD1, FAXC, FBLN1, FBXO22, FBXW5, FCHO2, FDPS, FDXR, FES, FGF4, FGFR4, FHIP2A, FHIT, FHL2, FKBP11, FKBP1A, FKBP3, FLCN, FMNL1, FMO4, FN3K, FNBP4, FOLR1, FOXH1, FOXK1, FOXP1, FOXRED1, FSTL1, FUCA2, FUOM, FXYD5, FYB1, FYRD1, G6PC3, GABBR1, GAD1, GAK, GALE, GALNT10, GALNT3, GAPDH, GAPVD1, GART, GATA3, GATAD1, GATD1, GBA2, GBGT1, GCFC2, GCM1, GCNT3, GDPD3, GEMIN4, GEN1, GGT1, GHR, GJA5, GK5, GLI4, GMIP, GMPPB, GNAS, GNRH1, GOLGA8A, GOLGA8B, GORAB, GPAA1, GPATCH2, GPBP1, GPLD1, GPR135, GPR143, GPR3, GPR63, GPS2, GPX8, GRB14, GRB2, GRIP2, GRK6, GSDMB, GSTA4, GSTO1, GSTP1, GUF1, GUK1, GULP1, GVQW3, H3-3B, H4C3, HACL2, HAPLN1, HAUS7, HDDC3, HDGF, HECTD2, HEG1, HEMK1, HEMK2, HES7, HEXD, HEXIM2, HFM1, HIC1, HIF1AN, HINT1, HIRA, HJURP, HMBS, HMGA1, HNRNPH1, HOXA2, HOXA4, HOXA9, HOXB3, HOXB6, HOXC4, HOXD10, HOXD11, HOXD3, HPS1, HSD17B1, HSD17B10, HSD3B1, HSPA12A, HSPBAP1, HYI, IDH3B, IDUA, IFITM2, IFITM3, IFRD2, IFT27, IGF1R, IGF2BP1, IGIP, IGSF9B, IL11RA, IL32, INAVA, INHA, INTS11, INTS6L, IPO5, IQCB1, IRF3, IRGQ, ITGB3BP, ITGB4, JMJD7-PLA2G4B, JUP, KANK4, KAT14, KAT6A, KAT7, KCNC1, KCNH8, KCNK1, KCTD15, KCTD6, KDM1B, KDM7A, KDSR, KHDC4, KIAA0753, KIDINS220, KLC1, KLF11, KLF6, KLHDC4, KLHL18, KLHL28, KLHL9, KMT2C, KRABD3, KRT18, KRT19, KRT8, L3MBTL1, LAMA1, LAMB2, LAMB3, LAMTOR1, LARGE2, LBHD1, LCP1, LEAP2, LENG8, LETMD1, LGALS3, LHFPL6, LINS1, LIPH, LIPT1, LLGL2, LMNA, LRP1B, LRP2, LRRC46, LRRC58, LSM11, LSMEM1, LTB4R, LTB4R2, LTO1, LUC7L, LUC7L3, LY6E, LYN, LYPD2, LYPD6B, LYPLA2, MACROH2A1, MAD1L1, MAGI2, MAN2C1, MAP3K2, MAP4K3, MAP7D2, MAPK3, MAPK8IP3, MAT2A, MAVS, MBIP, MBNL3, MC1R, MCEE, MCFD2, MCOLN3, MCTP2, MCTS1, MDFI, MDM4, ME3, MED12L, METAP1D, METTL22, METTL2A, METTL2B, MEX3A, MGLL, MICALL1, MICOS13, MIEF2, MIEN1, MITD1, MKLN1, MLST8, MLXIPL, MMS22L, MNX1, MPDU1, MPP3, MPST, MPV17, MPZL1, MRFAP1, MRGPRX1, MRPL20, MRPL28, MRPS18C, MRPS2, MRPS25, MRPS27, MRPS5, MSH4, MSX2, MT1H, MTAP, MTBP, MTCP1, MTERF2, MTERF4, MTF1, MTG1, MTHFD1L, MTHFS, MTPAP, MUC15, MVD, MXRA8, MYCN, MYCT1, MYL5, MYL6, MYL6B, MYO1E, MYORG, MYSM1, MZF1, N4BP2L2, NAA10, NABP1, NACA, NAPB, NAPEPLD, NAXD, NBPF11, NBPF12, NBPF15, NCBP3, NDUFA10, NDUFAF5, NDUFAF6, NDUFAF7, NDUFB10, NDUFB11, NDUFB2, NDUFB4, NDUFS4, NDUFS5, NDUFS7, NDUFS8, NDUFV1, NDUFV3, NECAP2, NFAT5, NFATC2IP, NFYB, NHLRC2, NHLRC3, NID1, NIT2, NKTR, NME1, NMI, NMRAL1, NOL12, NOXRED1, NPEPL1, NPHP1, NPHP3, NPIPB4, NPLOC4, NPM2, NR2C1, NR2F6, NR3C2, NR6A1, NRDE2, NTMT1, NUBP2, NUDT14, NUDT22, NUFIP1, NUP210L, OAZ1, OBSCN, ODAM, ODF2L, OFD1, OGT, OLA1, OLFML3, OLR1, ORC6, OSBPL7, OST4, OXTR, P2RX2, P2RY11, P2RY6, PABPC1, PABPC4L, PACS2, PACSIN3, PAK6, PANK3, PAQR6, PARK7, PARP6, PASK, PAXBP1, PBLD, PCDH1, PCF11, PCLO, PCMTD2, PCP2, PCYT2, PDCL2, PDE7A, PDGFA, PDK4, PDPK1, PDS5B, PDXK, PDZD7, PEA15, PEMT, PERP, PEX1, PFAS, PFKL, PGBD4, PGGHG, PGGT1B, PHACTR2, PHACTR3, PHB1, PHB2, PHC3, PHF8, PHGDH, PHIP, PHKA1, PHKA2, PHYKPL, PI15, PI4KA, PIDD1, PIGA, PIGG, PILRB, PIR, PITPNC1, PITPNM3, PIWIL4, PKIB, PKP2, PKP3, PLA2G6, PLAGL1, PLCB1, PLEKHA1, PLEKHA6, PLEKHN1, PLOD1, PLS3, PLSCR1, PLTP, PLXDC2, PLXNB1, PMS1, PMVK, PNISR, PNN, PNPLA3, PNPLA6, POLG2, POLI, POLR1A, POLR2I, POLR2J2, PON2, PPA1, PPARG, PPARGC1B, PPFIA4, PPOX, PPP1R12B, PPP1R13B, PPP1R13L, PPP1R3E, PPT1, PPWD1, PRDX1, PRDX2, PRDX4, PRDX6, PREPL, PRKAA1, PRKX, PRODH, PROM1, PRPF38B, PRPF39, PRR22, PRR5, PRSS12, PRSS8, PRTFDC1, PSMB1, PSMB5, PSMC3, PSMC6, PSMG4, PTBP2, PTBP3, PTCHD1, PTGES, PTGES2, PTGR2, PTMA, PTPN4, PTPRF, PTPRU, PTRH2, PTTG1, PURB, PUS7L, PWWP2B, PYM1, QPRT, QTRT1, RAB11FIP4, RAB22A, RAB31, RAB3B, RABGGTB, RABL6, RACK1, RALGDS, RALGPS1, RARRES1, RASGRP2, RASSF2, RBAK, RBBP8NL, RBFA, RBM12B, RBM25, RBM3, RBM33, RBM4, RBM47, RBM4B, RBM5, RBX1, RCN1, RCN2, RDH11, REEP1, REEP3, REEP5, REL, RFLNA, RFLNB, RFPL2, RGS13, RHBDD3, RHOC, RHOT2, RHOU, RHPN1, RICTOR, RIDA, RIMKLA, RIMKLB, RNASE1, RNASEH2B, RNF125, RNF31, RNF8, RNPC3, ROGDI, RORA, RPAIN, RPAP2, RPL10, RPL10A, RPL12, RPL13A, RPL14, RPL15, RPL17, RPL18, RPL18A, RPL19, RPL22, RPL26L1, RPL27A, RPL29, RPL3, RPL30, RPL35, RPL36A, RPL37, RPL37A, RPL4, RPL41, RPL6, RPLP0, RPLP1, RPLP2, RPP30, RPS14, RPS15, RPS16, RPS2, RPS27A, RPS3, RPS3A, RPS5, RPS6KB2, RPS8, RPS9, RPSA, RSBN1, RSRC2, RSRP1, RTKN, RUFY2, RUNX1T1, RXRA, S100A11, S100A13, S100A16, S100A6, S1PR2, SACK1G, SACS, SAMD4A, SAMD5, SAPCD2, SATB1, SAXO2, SAXO6, SC5D, SCAMP3, SCARA3, SCART1, SCD, SCML1, SCO1, SDC4, SDE2, SEC11A, SEC14L1, SEMA6A, SENP5, SENP7, SERBP1, SERPINB1, SERPINC1, SERPINF1, SETD4, SETD6, SFI1, SFT2D1, SGK3, SGSM2, SH2D5, SH3TC1, SH3YL1, SHISA5, SHROOM3, SIGLEC1, SIN3A, SIRT7, SLC10A3, SLC15A2, SLC19A3, SLC1A3, SLC24A4, SLC25A1, SLC25A10, SLC25A11, SLC25A27, SLC25A3, SLC25A40, SLC27A1, SLC29A2, SLC2A1, SLC30A2, SLC35B3, SLC35E3, SLC38A1, SLC43A1, SLC44A2, SLC66A1, SLC7A2, SLC7A5, SLC8A1, SLC9A5, SLIRP, SMAD6, SMAGP, SMARCC2, SMG1, SMIM26, SMPDL3A, SNTB2, SNX33, SNX5, SOBP, SOCS4, SOCS6, SPAG16, SPANXB1, SPARC, SPART, SPATA13, SPCS3, SPEG, SPG7, SPIN3, SPIN4, SPINT1, SPOUT1, SPP1, SPPL2B, SPSB4, SRC, SREK1, SRP9, SRSF10, SRSF11, SRSF5, SRSF6, SSBP1, ST3GAL3, ST6GAL1, ST6GALNAC1, STARD9, STAU1, STC2, STIMATE-MUSTN1, STK11, STK26, STK32B, STMP1, STRA6, STRADA, STS, STXBP5, SULT1C2, SULT4A1, SUN3, SYBU, SYNC, SYNE1, SYNE2, SYNE4, SYTL3, TACSTD2, TAF1, TAF1D, TAF3, TAF4, TAGLN2, TARBP1, TAS2R5, TBC1D9B, TBCE, TBX18, TBX2, TCEANC2, TCF7L2, TDG, TDRD6, TELO2, TENM1, TET1, TEX14, TFCP2L1, THAP1, THBS3, THOP1, THSD4, THSD7A, TIAL1, TIGD1, TIMCC, TKT, TLCD3A, TLE3, TLR7, TM2D1, TMA7, TMEM120B, TMEM138, TMEM18, TMEM222, TMEM223, TMEM33, TMEM74, TMEM74B, TMEM88, TMEM91, TMLHE, TMPRSS13, TMPRSS2, TNFRSF13C, TNS3, TOMM20, TOP3B, TPD52L1, TPH1, TPI1, TRAF1, TRAF5, TRAPPC2L, TREX2, TRIB3, TRIM36, TRIM45, TRIM52, TRIM56, TRIM66, TRIML1, TRIP10, TRIP12, TRIP6, TRMT13, TRPS1, TSPAN1, TSPAN15, TSPAN6, TTC14, TTC39C, TTC7B, TTLL3, TUB, TUBB, TUBB2B, TUBE1, TUBGCP4, TUBGCP6, TULP3, TYRO3, TYW1B, TYW5, U2AF1, UBA52, UBALD1, UBE2G2, UBE2J1, UBL4A, UBR1, UHRF2, ULK4, UNC45A, UPF3A, UPK2, UQCC6, UQCRB, UQCRC1, UQCRH, UQCRQ, USP28, USP45, USP49, UTP23, UTRN, UVSSA, VAMP8, VAPA, VARS1, VAV2, VCF1, VDAC2, VENTX, VGLL1, VPS13B, VRK3, VWDE, WASHC1, WDCP, WDR18, WDR19, WDR20, WDR27, WDR5B, WDR62, WDR70, WDR73, WDR77, WNT5B, WNT6, WNT7A, WNT7B, WSB1, XAGE2, XBP1, XRCC2, XRN1, YOD1, YPEL5, YTHDC2, YWHAZ, ZBED3, ZBED8, ZBTB21, ZBTB25, ZBTB34, ZBTB37, ZBTB48, ZBTB49, ZBTB8B, ZC3H13, ZC3H7A, ZCCHC14, ZCCHC8, ZCCHC9, ZFAND2A, ZFAND6, ZFP42, ZFP62, ZFP90, ZFP92, ZFYVE21, ZGLP1, ZKSCAN8, ZMIZ1, ZMYM5, ZMYM6, ZMYND15, ZNF10, ZNF12, ZNF121, ZNF143, ZNF169, ZNF175, ZNF195, ZNF207, ZNF22, ZNF234, ZNF264, ZNF266, ZNF292, ZNF331, ZNF337, ZNF354B, ZNF37A, ZNF394, ZNF397, ZNF417, ZNF419, ZNF445, ZNF449, ZNF461, ZNF514, ZNF516, ZNF518A, ZNF519, ZNF528, ZNF529, ZNF546, ZNF557, ZNF587, ZNF587B, ZNF594, ZNF596, ZNF597, ZNF616, ZNF621, ZNF639, ZNF652, ZNF655, ZNF717, ZNF736, ZNF738, ZNF749, ZNF750, ZNF75A, ZNF761, ZNF780B, ZNF789, ZNF791, ZNF829, ZNF852, ZNF862, ZNF891, ZNF92, ZNG1F, ZNHIT3, ZPR1, ZRANB2, ZSCAN30, ZXDB, ZXDC, ZYG11A

Column: mmc2.xlsx-S9-downregulated_miRNA-mRNA_miRWalk2_lncRNA-mRNA_LncExpDB
Caption: Document S2. Data S1–S16
Genes (198): ABI3, ABTB1, ADAP1, ADRA2C, AKAP10, ALKBH1, AMHR2, ANGPTL5, AQP2, ARL8B, B4GALT3, BBS2, BIRC2, BLCAP, C1QA, C1QBP, C1QTNF7, C4orf17, CATSPERE, CAVIN2, CBR1, CCDC172, CCDC88B, CCDC88C, CCHCR1, CDC14C, CDH9, CENPF, CETN2, CGREF1, CHAMP1, CHMP4B, CHST10, CIMIP2A, CNDP1, COMMD5, COX7C, CTNNA2, DCAF15, DDAH2, DENND1C, DNAAF4, DNAI1, DNAJC7, DNAJC8, DOCK9, DPP10, DXO, ECHS1, EDNRA, EIF4EBP1, ELOVL4, EMC9, ENO3, ETNPPL, EXOSC7, FAIM2, FANCB, FBXL7, FGF1, FIS1, FMO5, FRK, GALNT3, GAS1, GBP5, GEMIN7, GIMAP7, GNB3, GNPDA1, GPC2, HACL2, HDAC11, HKDC1, HLA-DQB1, HSD11B2, HSD17B6, IGFBP1, IGSF8, IGSF9B, IHH, IL13RA2, ILKAP, ITGB1BP1, JAGN1, KAT8, KCNS1, KLK2, KYAT3, KYNU, LAGE3, LAMC3, LCN6, LDOC1, LIPG, LYPD6B, MAGEB3, MAL, MASP2, MATCAP2, MBD5, METTL5, MFSD2A, MLH3, MRFAP1L1, MRPL47, MRPL55, MRPS28, MTFR1, MTMR4, MYO19, MYO7B, MYRFL, MYRIP, NDUFA9, NECAP2, NID1, NIFK, NOL11, NSG1, NT5DC4, NUP205, NUP37, ORMDL3, OSM, PARVB, PCDHAC2, PCIF1, PCNA, PDCD10, PDE6C, PFKFB4, PKDREJ, PMM1, PNOC, PPIG, PRXL2C, PSMB1, PTPN22, PTPN7, PTPRR, PWP1, R3HCC1, RABGGTA, RAD17, RBX1, RHBDL1, RIPPLY2, RPGR, RPL39L, SCG2, SDHB, SH2D4A, SHBG, SLC17A3, SLC26A11, SLC37A1, SLC6A12, SMTNL2, SNAP91, SNRPC, SNRPD1, SNW1, SNX18, SORCS3, SPATA31D1, SPHKAP, SPINT2, SRD5A1, STK16, TACSTD2, TEX30, TFEC, TGM7, THAP7, TIMM17A, TMA16, TMC6, TMEM11, TMEM258, TMEM72, TOPBP1, TPPP3, TPTE, TRIM3, TTC27, TUBA8, TUBGCP4, UPP2, UQCC4, UQCC5, UQCRH, VBP1, VPS11, VSIG10L, XKR8, ZBTB32, ZNF883

Column: mmc2.xlsx-S16-Genes
Caption: Document S2. Data S1–S16
Genes (29): B4GALT3, CBR1, CHST10, CNDP1, COX7C, DNAI1, ECHS1, ELOVL4, ENO3, ETNPPL, GALNT3, GNPDA1, HKDC1, HSD11B2, HSD17B6, KYAT3, KYNU, LIPG, MTMR4, NDUFA9, NUP205, NUP37, PDE6C, PMM1, PSMB1, SDHB, TUBA8, UPP2, UQCRH

Column: mmc2.xlsx-FOR_MLMI_network-lncRNAs; mmc2.xlsx-FOR_MLMI_network-lncRNAs_and_miRNAs
Caption: Document S2. Data S1–S16
Genes (9): ECHS1, GALNT3, GNPDA1, HKDC1, KYAT3, KYNU, LIPG, NDUFA9, UPP2
